Paper: PMC12339988
Source: Rummagene, which extracts columns of genes from supplementary tables. Genes are given as human symbols even where the study used another organism, and not in the table's order.

Column: 41419_2025_7937_MOESM1_ESM.pdf-12-ICLN
Genes (16): WNK4, BHMT, SNRPD3, RACK1, SART3, DOCK6, TLN1, MYH14, SRPRA, EIF3B, HBB, IPO7, NDEL1, IDH3A, UAP1, ANXA3
